Source: Rummagene, which extracts columns of genes from supplementary tables. Genes are given as human symbols even where the study used another organism, and not in the table's order.

Genes (5): C2, MT-ND2, MT-ND5, MT-ND6, MT-ATP6
Column: 438_2023_Article_2036.pdf-4-Gene

Paper: PMC10363046
